Source: Rummagene, which extracts columns of genes from supplementary tables. Genes are given as human symbols even where the study used another organism, and not in the table's order.

Genes (7): ACTB FTO IGF1R IGFBP1 MT-CO2 PRL VEGFA
Column: mmc2.docx-0-Sequences_of_siRNAs_used_in_this_study

Paper: PMC11960631
